Paper: PMC10692100
Gene lists read by software from the paper's tables and supplementary files (Rummagene). Names were converted to human gene symbols, whatever the organism studied; row order is not kept.

Column: 41526_2023_334_MOESM2_ESM.xlsx-CAST-Mouse
Caption: BW was analyzed on days **1**  Supplementary Data File 1
Genes (6): C12orf57, C2, C3, C4A, C9, SUPT20H
